Paper: PMC11711664 (part 2 of 4)
Gene lists read by software from the paper's tables and supplementary files (Rummagene). Names were converted to human gene symbols, whatever the organism studied; row order is not kept.

Column: 41598_2025_85366_MOESM3_ESM.xlsx-Upregulated-Gene_symbol
Genes (1455): A1CF, AAK1, ABCA8, ABCB1, ABCC3, ABCG2, ABHD11, ABHD12, ABHD17A, ABHD3, ABHD4, ABHD6, ABI3BP, ACAA1, ACAA2, ACACB, ACADS, ACADVL, ACAP1, ACBD3, ACER3, ACHE, ACKR1, ACO2, ACOT11, ACP2, ACSF2, ACTB, ACTN4, ACTR1A, ACVRL1, ADAM19, ADAP1, ADAT3, ADCY6, ADD1, ADH1B, ADH1C, ADRA2A, ADTRP, AGFG2, AGPAT2, AGR3, AGRN, AHCYL2, AHNAK, AIFM2, AK1, AK7, AKAP13, AKAP19, AKIRIN1, AKR1B10, AKR1C1, AKR7A3, ALAS1, ALDH1A1, ALPI, ALS2CL, AMN, AMOTL1, ANAPC2, ANGPTL1, ANK2, ANK3, ANKRD40CL, ANKRD9, ANO10, ANO5, ANPEP, ANXA11, AOC1, AP2A2, APBA1, APLP2, APOBR, APOL6, APPL2, AQP8, ARAF, ARF3, ARF6, ARHGAP1, ARHGAP17, ARHGAP21, ARHGAP26, ARHGAP27, ARHGDIA, ARHGEF18, ARID1A, ARL14, ARNT, ARPC1A, ARPC1B, ARPC2, ARPIN, ARRB1, ARRDC1, ASAP3, ASB8, ASCC2, ASL, ASMTL, ASPA, ASS1, ASXL3, ATG13, ATG4B, ATG9A, ATM, ATOH1, ATOSB, ATP13A2, ATP13A4, ATP2A3, ATP5F1D, ATP6V0A1, ATP6V0D1, ATP8A1, ATP8B1, ATXN3, AVPI1, AXDND1, AZIN2, B3GALT4, B3GALT5, B3GNT6, B3GNT7, B3GNT8, B4GALNT2, B4GALNT3, B4GALT1, BAG6, BAIAP2L1, BAIAP3, BAK1, BCAR3, BCAS1, BCHE, BCL2L15, BDH1, BDKRB1, BDKRB2, BEST2, BEST4, BEX1, BHLHE41, BHMT, BLTP3B, BMP1, BMP2, BOC, BORCS8, BRINP3, BRMS1, BSDC1, BSG, BTBD2, BTBD7, BTD, BTNL3, BTNL8, C11orf86, C1QTNF12, C1orf115, C1orf21, C1orf210, C3orf70, C6orf132, C6orf136, C6orf89, C7, C8G, C8orf82, CA1, CA12, CA2, CA4, CA7, CACFD1, CACNB2, CADM3, CALM1, CAMK1D, CAMK2N1, CAMSAP3, CAPN1, CAPN5, CAPN8, CAPN9, CAPNS1, CAPZB, CARD10, CASP5, CASP7, CASQ2, CAVIN1, CBLC, CC2D1A, CCDC106, CCDC107, CCDC124, CCDC61, CCDC68, CCDC80, CCDC85C, CCDC9B, CCL19, CCL23, CCL28, CCL5, CCM2, CCNYL1, CD160, CD177, CD1D, CDA, CDC42EP4, CDC42EP5, CDH19, CDHR2, CDHR5, CDKN1A, CDKN2B, CDX2, CEACAM1, CEACAM3, CEACAM7, CENPB, CEP170B, CES2, CES3, CFD, CFL1, CFLAR, CGN, CHCHD10, CHFR, CHGA, CHGB, CHMP1B, CHP1, CHP2, CHRDL1, CHST5, CIB1, CIC, CIDEB, CIDEC, CIMAP1B, CIRBP, CITED2, CKB, CLCA1, CLCA4, CLCN2, CLDN11, CLDN23, CLDN3, CLDN5, CLDN7, CLDN8, CLEC16A, CLIC5, CLIC6, CLIP2, CLK3, CLN3, CLN8, CLPTM1, CLSTN1, CLTB, CLU, CMBL, CNKSR1, CNKSR3, CNN1, CNNM2, CNNM4, CNOT12, CNOT3, CNTN3, CNTN4, COG7, COL14A1, COL17A1, COL6A2, COPE, CORO1B, CORO2A, COXFA4L3, CPM, CPNE2, CPNE8, CPT1A, CPT2, CPTP, CR2, CRACD, CRAT, CRIP1, CRIP2, CRK, CROT, CSF1, CSRP1, CST3, CSTB, CTBP2, CTDNEP1, CTDSP2, CTLA4, CTNNA1, CTSA, CTSD, CTSE, CTSS, CUX1, CWH43, CXCL12, CXCL13, CXXC1, CYB5R3, CYBRD1, CYCS, CYP1A2, CYP1B1, CYP2A7, CYP2C18, CYP2C9, CYP4F12, CYSTM1, CYTH1, DAB2IP, DAGLB, DAP, DAXX, DCAF11, DCAF5, DCLK1, DCLK2, DDA1, DDAH2, DEDD2, DEFB1, DENND2A, DES, DGKA, DGKZ, DHDDS, DHRS1, DHRS11, DHRS9, DHTKD1, DISP2, DMAC2L, DMAP1, DMBT1, DMPK, DNAI4, DNAJC11, DNAJC22, DNAJC4, DNM2, DOCK5, DOCK6, DOLPP1, DOP1B, DPF3, DPT, DRD5, DSC2, DSG2, DUOX2, DUSP1, DUSP3, DUSP5, DYNC1LI2, DYRK1A, DYRK2, ECE1, ECH1, ECHDC2, ECRG4, EDC4, EDN3, EEIG1, EFHD1, EFNA2, EFNA5, EFNB1, EFNB2, EGFL7, EGFR, EGLN3, EGR4, EHBP1L1, EHD1, EHD4, EIF4E3, ELF4, ELMO3, ELOVL6, ELSPBP1, EMC1, EMC10, EML2, EML3, EMP1, EMP3, ENDOD1, ENPP3, ENTPD3, ENTPD4, ENTPD5, ENTREP1, ENTREP2, EPAS1, EPB41L3, EPB41L4A, EPHA10, EPHX1, EPHX2, EPN3, EPS8L1, EPS8L3, ERLN, ERN2, ESPN, ETHE1, EVI5L, EWSR1, EXOC3L2, EXT1, EYA2, EZR, F11R, F2RL1, FA2H, FABP1, FABP2, FABP4, FADD, FAF1, FAM107A, FAM107B, FAM114A1, FAM120AOS, FAM151A, FAM174C, FAM219B, FAM222B, FAM43A, FBF1, FBLIM1, FBLN1, FBLN2, FBXL18, FBXL20, FBXO32, FBXW4, FCER2, FCGBP, FCGRT, FDCSP, FFAR4, FGF9, FGFBP1, FGFR2, FHIP1B, FHL1, FKBP1B, FLII, FLNA, FLNB, FLVCR2, FMO4, FMO5, FOS, FOSB, FOSL2, FOXA3, FOXN4, FOXP2, FRAT1, FRMD3, FTCD, FUCA1, FUS, FUT2, FUT3, FUT6, FXYD1, FXYD3, FXYD6, FZD5, GABARAPL1, GADD45B, GAK, GALE, GALM, GALNT15, GAPDH, GAREM1, GAS2L1, GAS6, GBA2, GBA3, GCG, GCNT2, GCNT3, GDA, GDPD2, GDPD3, GFI1, GGT6, GH2, GHR, GIMAP1, GIMAP8, GIPC1, GLDN, GLOD5, GLTP, GNA11, GNAI1, GNE, GNPTAB, GOLGA2, GOLM1, GPA33, GPAT2, GPAT3, GPER1, GPM6A, GPR15LG, GPR161, GPRC5A, GPRIN2, GPS2, GPX3, GRAMD4, GREM2, GRN, GSDMB, GSN, GSTA1, GSTM4, GSTT1, GSTZ1, GTF2F1, GTPBP1, GUCA2A, GUCA2B, GUCD1, H1-2, HAGH, HAND1, HBB, HDAC9, HDHD3, HECTD3, HEG1, HEPACAM2, HES1, HEXIM1, HGD, HGS, HHLA2, HIGD1A, HINT3, HLA-B, HLA-C, HLA-E, HLA-F, HLA-G, HMGCS2, HMOX1, HNF4A, HOXB13, HOXD1, HPGD, HPS1, HPSE, HRAS, HRCT1, HS6ST1, HSD11B2, HSD17B2, HSD3B2, HSPB1, HSPB7, HSPG2, HTR4, HYAL1, HYCC2, IBA57, ICAM2, ID1, ID3, IDS, IER2, IFI35, IGFBP6, IGH, IGSF9, IL10RB, IL17C, IL18, IL1R2, IL22RA1, IL2RG, IL32, IL6R, IMPA2, INAFM1, INF2, INSL5, IQSEC3, IRAG2, IRF6, IRF7, ISG20, ISX, ITGA3, ITGAL, ITGB4, ITLN1, ITM2C, ITPK1, JAM2, JOSD1, JPT1, JUND, JUP, KAZALD1, KCNIP4, KCNK1, KCNK10, KCNK6, KCNMA1, KCTD2, KCTD5, KHNYN, KIAA0513, KIF13B, KIF16B, KIF1C, KIF26A, KLB, KLF13, KLF2, KLF4, KLF6, KLF9, KLHDC3, KLHL14, KMT2B, KRABD2, KRT19, KRT20, KRT8, KRTAP3-1, L1TD1, LAD1, LAMA1, LAMA3, LAMB3, LARP1, LDB3, LDHD, LDLRAP1, LEMD2, LETM1, LGALS2, LGALS3, LGALS3BP, LGALS9, LIFR, LIMA1, LIPH, LITAF, LLGL2, LMNA, LMNTD1, LMO3, LMOD1, LNPK, LPAR1, LPCAT4, LPO, LPP, LRP10, LRP5, LRRC1, LRRC19, LRRC66, LRRFIP1, LRRFIP2, LRRK1, LRRN2, LSR, LTBP4, LTK, LYPD8, LYPLA2, LYVE1, LZTS2, MAB21L2, MACROH2A1, MAFK, MAGI1, MALL, MAMDC2, MAN2B1, MAN2C1, MAOA, MAOB, MAP2K2, MAP3K13, MAP3K14, MAPK13, MAPK3, MAPK7, MARCKS, MARVELD3, MAST2, MATN1, MAVS, MB, MBD6, MBOAT1, MBOAT7, MBTPS1, MCOLN1, MCOLN2, MDGA1, MEAK7, MED16, MED8, MEF2D, MEIS1, MEOX1, MEP1A, MEP1B, METRNL, MFAP5, MFN2, MGAT4A, MGLL, MIA3, MIB2, MICAL2, MICAL3, MICALL1, MIDEAS, MIER3, MIGA2, MINDY1, MINDY2, MIOX, MISP, MKNK2, MLF2, MLPH, MLXIP, MLYCD, MMP15, MMP24OS, MMP28, MMRN1, MNMIP1, MOB2, MOB3A, MOCS1, MOGAT2, MOGAT3, MON1B, MPDU1, MPND, MPZL1, MRPL38, MRPL41, MS4A1, MS4A12, MSRA, MST1R, MT1E, MT1F, MT1G, MT1H, MT1HL1, MT1M, MT1X, MT2A, MTHFR, MUC1, MUC12, MUC13, MUC2, MUC20, MUC4, MUC5B, MVP, MXD1, MXI1, MYH11, MYH14, MYL9, MYLIP, MYLK, MYO15B, MYO1A, MYO1C, MYO1D, MYO7B, MYOF, MYOM1, MYORG, MYZAP, N4BP1, NAA40, NAA60, NAAA, NACC2, NADK, NADSYN1, NAGA, NAP1L2, NAPA, NAPRT, NAT2, NBL1, NCOA1, NDRG2, NECTIN2, NEDD4L, NEDD9, NELFB, NELL2, NFE2L1, NFKB2, NFKBIA, NFKBIB, NHERF1, NHERF4, NHSL3, NIBAN2, NIT1, NKX2-3, NLRP2, NLRX1, NMNAT1, NOP9, NPAS2, NPDC1, NPLOC4, NPY1R, NR1H4, NR1I2, NR3C1, NR3C2, NR4A1, NR5A2, NSF, NSFL1C, NTN1, NTRK2, NUCB1, NUDT16, NUMBL, NUP62, NXPE1, NXPE4, NYAP1, OAF, OAS1, OASL, OCEL1, OCIAD1, OGDH, OGN, OLFM1, OS9, OSBPL1A, OSBPL7, OTUD7B, OVOL2, P2RX4, P2RY1, P2RY2, P3H2, PACSIN2, PADI2, PAFAH2, PAG1, PAK4, PAPSS2, PAQR8, PARM1, PARP3, PBLD, PBXIP1, PC, PCK1, PCOLCE2, PCSK7, PDE3A, PDE4D, PDE6A, PDE9A, PDK2, PDK4, PDLIM5, PDXK, PEX11A, PEX14, PEX26, PFKL, PFKP, PFN1, PGAP6, PGCKA1, PGD, PGM5, PGPEP1, PHACTR4, PHF23, PHGR1, PHLDB3, PHLPP2, PHOX2B, PHYKPL, PI3, PI4KB, PIGR, PIGT, PIGZ, PINK1, PITPNA, PITPNM1, PITPNM3, PKIB, PKM, PKP3, PLA2G2A, PLAAT2, PLAC8, PLAUR, PLCD1, PLCE1, PLCL2, PLD3, PLEC, PLEKHA7, PLEKHB2, PLEKHG6, PLIN3, PLLP, PLP1, PLPBP, PLPP1, PLPP3, PLXNA2, PLXNB2, PMM1, PNPLA6, POLD4, POLR2E, PPARD, PPARGC1B, PPID, PPP1CA, PPP1R12B, PPP1R15A, PPP1R16A, PPP1R16B, PPP2R1A, PPP2R3A, PPP6R1, PRAC1, PRB1, PRDX2, PRELP, PRKACB, PRKCB, PRKCD, PRKCSH, PRKCZ, PRMT2, PRMT2IP, PROM2, PRPF31, PRR13, PRR15, PRR5L, PRRG2, PRRG4, PRSS12, PRSS3, PRSS8, PSAP, PSEN1, PSMD3, PSMF1, PTGDR, PTGDS, PTGER4, PTGIS, PTK2B, PTK6, PTP4A1, PTPRF, PTPRH, PURA, PXN, PYGB, PYM1, PYY, QSOX1, RAB11FIP1, RAB11FIP4, RAB1B, RAB35, RAB40AL, RAB5B, RAB7A, RABGGTA, RALB, RALGDS, RAMP3, RANBP3, RAPGEF1, RAPGEFL1, RARRES1, RASGRP2, RAX, RBFOX1, RBM24, RBP3, RCAN1, RCCD1, RCE1, RDH13, REG4, RELB, RELL1, RER1, RERGL, RETREG1, RETSAT, RGS11, RHBDD2, RHBDL2, RHOB, RHOC, RHOF, RHOG, RHOJ, RHOU, RHOV, RIMKLA, RING1, RIOK3, RIPK1, RIPK3, RNASE1, RNF10, RNF123, RNF125, RNF126, RNF167, RNF185, RNF186, RNF19B, RNPEP, RPH3AL, RPLP2, RPS6KA1, RPS6KA4, RPUSD3, RRAD, RRAGC, RRAS, RRBP1, RS1, RSAD2, RTL8A, RTL8C, RUNDC1, RUNDC3B, RUSF1, RUVBL2, RXRA, S100A14, S100A16, SACK1E, SAMD4B, SAMD9, SAMD9L, SARDH, SATB2, SBF1, SCAMP2, SCARA5, SCG2, SCGB2A1, SCIN, SCN7A, SCN9A, SCNN1A, SCNN1B, SCNN1G, SCRG1, SCUBE2, SDC1, SDF4, SDHA, SEC14L1, SECTM1, SELENBP1, SELENOO, SELP, SEMA4B, SEMA6A, SEMA6D, SEPTIN12, SERINC2, SERTAD1, SESN2, SFN, SFRP1, SFRP2, SGK1, SGK2, SGMS2, SGPP2, SGSM1, SH3BGRL3, SH3BP2, SH3GLB2, SH3KBP1, SH3PXD2A, SH3RF1, SHB, SHE, SHISA3, SHROOM1, SHROOM3, SI, SIAE, SIDT1, SIPA1L2, SIRT2, SKAP2, SLC10A3, SLC13A2, SLC16A5, SLC16A9, SLC17A4, SLC17A5, SLC1A1, SLC22A5, SLC25A11, SLC25A20, SLC25A23, SLC25A27, SLC25A34, SLC26A2, SLC26A3, SLC27A4, SLC28A2, SLC30A10, SLC30A4, SLC35A3, SLC35A4, SLC35D1, SLC35E1, SLC37A1, SLC38A10, SLC44A2, SLC44A4, SLC46A3, SLC49A3, SLC4A4, SLC51A, SLC51B, SLC60A1, SLC60A2, SLC61A1, SLC66A1, SLC67A1, SLC6A8, SLC8B1, SLC9A1, SLC9A2, SLCO2A1, SLIT2, SMAD1, SMAD7, SMAP2, SMCHD1, SMCO4, SMIM14, SMIM5, SMPD1, SMPD3, SMPDL3A, SMURF1, SNAP29, SNRK, SNRNP70, SNX1, SNX9, SORBS2, SOWAHC, SP110, SP2, SPATA20, SPDEF, SPECC1, SPECC1L, SPG21, SPIB, SPINK4, SPINK5, SPINT1, SPON1, SPPL2A, SPPL2B, SPSB1, SPTAN1, SQOR, SRGAP1, SRI, SRPRA, SRPX, SRRM1, SSBP3, SSPN, SST, ST14, ST3GAL4, ST6GALNAC1, ST6GALNAC4, ST6GALNAC6, STAP2, STARD10, STARD5, STAT1, STAT3, STK16, STMN2, STPG1, STX4, STXBP2, STYK1, SUGCT, SULT1A1, SULT1A2, SULT1B1, SYDE1, SYMPK, SYNC, SYNDIG1L, SYNPO, SYNPO2, SYT9, SYTL4, SZRD1, TADA2B, TAF6, TAGLN, TAOK2, TAPBP, TBC1D1, TBC1D17, TBL1X, TBL3, TCF25, TCF7L2, TCN2, TCP11L2, TECPR1, TEF, TENM4, TENT5A, TEP1, TEX11, TFCP2L1, TFF1, TFG, TGFB1, TGOLN2, THBS1, THRB, THSD4, THTPA, TINCR, TJP3, TKFC, TLCD2, TLE1, TLE3, TLN2, TLR3, TM6SF2, TMC4, TMCC3, TMEM100, TMEM115, TMEM120A, TMEM139, TMEM140, TMEM171, TMEM175, TMEM184A, TMEM220, TMEM222, TMEM234, TMEM35A, TMEM37, TMEM54, TMEM61, TMEM72, TMOD1, TMPRSS2, TMPRSS4, TMT1A, TMT1B, TNFRSF1A, TNFRSF21, TNFSF10, TNFSF13, TNIK, TNIP1, TNNT1, TOB2, TOX, TP53I3, TP53INP2, TPCN1, TPM1, TPPP3, TPRG1L, TPSAB1, TPSG1, TRABD2A, TRAF3IP2, TRAF4, TRAFD1, TRANK1, TRAPPC1, TREH, TRIM10, TRIM14, TRIM15, TRIM31, TRIM58, TRIP10, TRPM3, TRPM4, TRPM6, TSPAN1, TSPAN14, TSPAN18, TSPAN3, TSPAN7, TSSC4, TST, TTC22, TTLL6, TUBAL3, TUBB2A, TWF1, TXNIP, UBA1, UBAP2L, UBE2B, UBE2J2, UBE2L3, UBE2M, UBTF, UGDH, UGP2, UGT2A3, UGT2B17, UNC5B, UNC5C, UPF1, UPP1, UQCRC1, USF2, USH1C, USP2, USP9X, VAMP2, VASP, VDR, VILL, VIP, VIPR1, VIPR2, VLDLR, VPS13D, VPS35L, VPS37B, VPS9D1, VSIG2, VWA5A, WBP2, WDR1, WFDC2, WIPF2, WLS, WNK4, WSB1, XDH, YBX2, YIF1B, YIPF5, YME1L1, ZBED1, ZBTB16, ZBTB43, ZBTB7B, ZBTB7C, ZC3H12C, ZC3H3, ZCCHC14, ZDHHC12, ZDHHC24, ZDHHC3, ZDHHC5, ZDHHC7, ZER1, ZFP36, ZFYVE21, ZFYVE28, ZG16, ZGPAT, ZNF264, ZNF341, ZNF358, ZNF575, ZNF652, ZNF653, ZNF775, ZNF81, ZNF821, ZNF91, ZSCAN18, ZYG11B, ZYX, ZZEF1

Column: 41598_2025_85366_MOESM3_ESM.xlsx-Downregulated-Gene_symbol
Genes (2156): AASDHPPT, ABCB10, ABCB7, ABCC4, ABCE1, ABHD10, ABHD13, ABI2, ACBD6, ACKR3, ACP1, ACP6, ACSL4, ACSL6, ACTL6A, ACTR6, ACVR2B, ACYP1, ADAM12, ADAM22, ADAM32, ADAMTS12, ADAMTS2, ADAT2, ADGRF5, ADGRL4, ADK, ADNP, ADO, AGA, AGBL3, AGFG1, AGO3, AGPAT5, AGT, AGTPBP1, AHCTF1, AHCY, AIG1, AIMP1, AIRIM, AJUBA, AK6, AKAP10, AKAP11, AKIP1, ALCAM, ALDH1A3, ALDH1B1, ALG10, ALG13, ALG5, ALG8, ALKBH8, ALPK1, ALS2, AMIGO2, AMMECR1, AMMECR1L, AMZ2, ANAPC10, ANAPC4, ANAPC5, ANAPC7, ANGEL2, ANGPT2, ANKIB1, ANKRD10, ANKRD22, ANKRD26, ANKRD28, ANKRD29, ANKRD36, ANKRD36B, ANKRD44, ANKRD46, ANKRD49, ANKRD50, ANLN, ANOS1, ANP32E, ANTXR1, ANXA9, AOPEP, AP3M2, AP5M1, APBB2, APCDD1, APOOL, ARFGEF2, ARFGEF3, ARG2, ARGLU1, ARHGAP11A, ARHGAP18, ARHGAP29, ARHGEF12, ARID2, ARID4A, ARID5B, ARL1, ARL13B, ARL14EP, ARL3, ARL4C, ARL5B, ARL6, ARL6IP6, ARLN, ARMC10, ARMC8, ARMCX3, ARMCX5, ARPP19, ARRDC3, ART3, ASAH2B, ASAP1, ASB9, ASCC3, ASCL2, ASF1A, ASIC1, ASNS, ASNSD1, ASPH, ASPM, ASXL1, ASXL2, ATAD2, ATAD2B, ATF2, ATF7IP, ATG2B, ATG3, ATG4C, ATL2, ATM, ATP10D, ATP11A, ATP11C, ATP13A3, ATP2C1, ATP5F1C, ATP5F1E, ATP5PO, ATP6V1C1, ATP6V1C2, ATP6V1H, ATP7A, ATR, ATRX, ATXN1, AURKA, AXIN2, AZGP1, AZI2, B4GALT6, BACE2, BAG4, BARD1, BBIP1, BBS10, BBX, BCAT1, BCCIP, BCLAF1, BCOR, BDP1, BET1, BFSP1, BICC1, BICD1, BICD2, BID, BIVM, BLACAT1, BLM, BLOC1S2, BLVRA, BLZF1, BMAL2, BMP7, BNIP2, BNIP3, BOD1, BOLA3, BORA, BPTF, BRAF, BRCA1, BRCA2, BRD7, BRIP1, BRIX1, BRWD1, BRWD3, BTAF1, BTBD8, BTF3L4, BUB1, BUB1B, BUB3, C11orf58, C12orf60, C17orf75, C1GALT1, C1GALT1C1, C1orf52, C2CD4A, C2orf76, C3AR1, C4orf46, C5, C5orf24, C5orf34, C9orf72, CAAP1, CACNA1D, CACYBP, CADPS, CALD1, CAMSAP1, CAMSAP2, CAMTA1, CAND1, CANX, CAPRIN1, CAPZA2, CARNMT1, CASK, CASP2, CASP8AP2, CBFA2T2, CBFB, CBLL1, CBX2, CBX3, CBX4, CCAR1, CCAR2, CCDC112, CCDC122, CCDC126, CCDC138, CCDC14, CCDC15, CCDC150, CCDC167, CCDC191, CCDC34, CCDC47, CCDC50, CCDC59, CCDC71L, CCDC77, CCDC82, CCL20, CCN4, CCNA2, CCNB1, CCNB1IP1, CCNB2, CCNE2, CCNJ, CCNL1, CCNT1, CCNT2, CCP110, CCSAP, CCSER2, CCT2, CCT5, CCT6A, CCT6B, CCT8, CD44, CD46, CD47, CD84, CDADC1, CDC14B, CDC16, CDC23, CDC25C, CDC27, CDC40, CDC5L, CDC6, CDC7, CDC73, CDCA7, CDH11, CDH3, CDK1, CDK12, CDK19, CDK2, CDK6, CDK8, CDKL5, CDKN3, CEBPZ, CEBPZOS, CEL, CELF1, CELF2, CEMIP, CENPE, CENPF, CENPK, CENPL, CENPN, CENPQ, CENPU, CENPW, CEP112, CEP120, CEP128, CEP152, CEP20, CEP350, CEP41, CEP43, CEP44, CEP55, CEP57, CEP57L1, CEP63, CEP68, CEP70, CEP72, CEP76, CEP78, CEP83, CETN2, CETN3, CFAP263, CFAP418, CFAP68, CFAP97, CFTR, CHCHD7, CHD2, CHD6, CHD9, CHEK1, CHEK2, CHI3L1, CHML, CHORDC1, CHUK, CHURC1, CIBAR1, CILK1, CIP2A, CISD1, CISD2, CKAP2, CKAP5, CKLF, CKMT2, CKS1B, CKS2, CLASP2, CLCN4, CLCN5, CLDN1, CLDN12, CLDN2, CLEC4A, CLHC1, CLINT1, CLK1, CLK4, CMSS1, CMTR2, CNOT9, CNPY2, CNTNAP2, CNTRL, COA1, COBLL1, COCH, COG6, COIL, COL10A1, COL11A1, COL12A1, COL1A1, COL1A2, COL27A1, COL3A1, COL4A1, COL4A5, COL5A2, COL6A3, COL8A1, COMMD2, COMMD6, COPG2, COPS2, COPS8, COX17, COX20, COXFA4, CPA3, CPAP, CPD, CPOX, CPSF3, CPSF6, CPVL, CREB1, CREBZF, CRIPT, CRISPLD2, CRLS1, CRYZ, CSE1L, CSGALNACT2, CSPP1, CSRP2, CSTF3, CT55, CTHRC1, CTPS1, CTPS2, CTSC, CTSH, CTTN, CTTNBP2, CUL2, CUL4B, CWC22, CWC27, CXCL1, CXCL10, CXCL11, CXCL14, CXCL2, CXCL3, CXCL8, CXCL9, CXCR2, CXCR4, CYP27B1, CYP39A1, CYP4F3, CYP4X1, CYRIB, DAAM1, DAB2, DACH1, DARS1, DBF4, DCAF10, DCAF13, DCAF17, DCBLD2, DCDC2, DCK, DCLRE1C, DCP2, DCTN4, DCUN1D5, DDHD1, DDIAS, DDX10, DDX18, DDX20, DDX21, DDX31, DDX46, DDX50, DDX52, DEFA5, DEFA6, DENND11, DENND4A, DENR, DEPDC1, DEPDC1B, DGAT2, DGKH, DHFR, DHX40, DHX9, DIAPH3, DICER1, DIDO1, DIMT1, DIO2, DIS3, DIS3L2, DKK3, DLGAP5, DMAC1, DMAC2L, DNAAF11, DNAAF4, DNAH14, DNAJA1, DNAJB9, DNAJC10, DNAJC15, DNAJC19, DNAJC2, DNAJC21, DNAJC27, DNAJC6, DNAJC7, DNAJC9, DNMT3B, DOCK11, DOCK9, DONSON, DPCD, DPEP1, DPH5, DPH6, DPM1, DPY19L3, DPY19L4, DRAM2, DRC8, DROSHA, DSC3, DSCC1, DSE, DST, DTL, DTWD1, DUS4L, DUSP10, DUSP14, DUT, DYNC2H1, DYNC2LI1, DYNLT2, DYNLT2B, E2F3, E2F5, E2F6, E2F7, E2F8, EARS2, ECT2, EDEM3, EDNRA, EDNRB, EEA1, EED, EEF1AKMT1, EEF1E1, EFCAB7, EFHC1, EGFL6, EHBP1, EIF1AX, EIF2S2, EIF2S3, EIF3E, EIF3F, EIF3H, EIF3M, EIF4B, EIF5A2, ELAVL1, ELAVL2, ELK4, ELOC, ELOVL5, EMB, EMC6, EMSY, ENAH, ENOPH1, ENOX2, ENPP5, ENY2, EPHB1, EPHX4, EPM2AIP1, EPSTI1, ERAP1, ERCC4, ERCC6L, ERCC8, ERGIC2, ERI2, ERLIN2, ERO1A, ERO1B, ERVMER34-1, ESCO2, ESD, ESF1, ESM1, ESRRG, ETS2, ETV1, EXOC5, EXOSC3, EXOSC8, EXTL2, EZH2, F2R, F2RL2, F3, F5, FABP6, FAIM, FAM111B, FAM120C, FAM13B, FAM149B1, FAM168A, FAM185A, FAM199X, FAM216A, FAM217B, FAM221A, FAM3B, FAM76B, FAM91A1, FAN1, FANCB, FANCI, FANCL, FANCM, FAP, FARP1, FARSB, FASTKD2, FAT4, FBN2, FBXL2, FBXO11, FBXO22, FBXO3, FBXO4, FBXO45, FBXO5, FBXO9, FBXW7, FCF1, FCGR2A, FERMT1, FERRY3, FGFR1OP2, FIGNL1, FIP1L1, FIRRM, FKBP7, FLT1, FMNL2, FMR1, FNBP1L, FNBP4, FNDC3A, FNTA, FOXN2, FOXP1, FOXQ1, FRA10AC1, FREM2, FRMD5, FRMD6, FSD1L, FTCDNL1, FUBP1, FUNDC1, FUT1, FUT8, FXR1, FZD3, FZD6, G2E3, G3BP1, GABPA, GABPB1, GALK2, GALNT10, GART, GAS2, GATM, GBP1, GCA, GCFC2, GCLM, GCNA, GDAP1, GEMIN2, GEMIN5, GEMIN6, GEN1, GFM2, GGCT, GGH, GIMAP2, GINS1, GINS2, GINS3, GJA1, GKAP1, GLCCI1, GLCE, GLIPR1, GLMN, GLO1, GLS, GLS2, GLT8D1, GMNN, GMPS, GNAS, GNB4, GOPC, GPALPP1, GPAM, GPATCH2, GPATCH2L, GPC4, GPCPD1, GPN3, GPR137B, GPR160, GPR180, GPR183, GPR19, GPR34, GPR65, GPRASP3, GPRIN3, GPSM2, GPX2, GPX8, GRAMD1A, GRB10, GRHL1, GRK3, GRPEL2, GSAP, GSPT1, GTF2F2, GTF2H3, GTF2H5, GTF3A, GTF3C3, GTF3C4, GTPBP4, GUCY1B1, GUF1, GZF1, GZMB, H2AJ, HACD3, HACE1, HAS2, HAT1, HAUS1, HAUS3, HAUS5, HAUS6, HBS1L, HDAC8, HDIP1, HEATR1, HEATR3, HECTD2, HECW2, HELLS, HELQ, HELZ, HGF, HIKESHI, HILPDA, HJURP, HLTF, HMGA2, HMGB2, HMMR, HNMT, HNRNPA1, HNRNPA2B1, HNRNPD, HNRNPDL, HNRNPLL, HNRNPR, HNRNPU, HOMER1, HOOK1, HOOK3, HP1BP3, HS2ST1, HS3ST3B1, HS6ST2, HSD17B12, HSF2, HSP90AB1, HSPA13, HSPA14, HSPA4L, HSPD1, HSPE1, HSPH1, ICE1, ICE2, IER3IP1, IFI44, IFIT5, IFITM1, IFNG, IFRD1, IFT25, IFT56, IFT74, IFT80, IFT81, IFTAP, IGDCC4, IGF2BP3, IGFBP7, IGIP, IKBIP, IKZF5, IL17RB, IL17RD, IL1RAP, IL20RA, IL33, IL7R, IMMP1L, IMMP2L, ING3, INHBA, INIP, INO80D, INPP4A, INPP4B, INTS13, INTS2, INTS6, INTS8, INTU, IPO5, IPO7, IQCB1, IQGAP3, IRAK1BP1, IRF2BP2, IRS1, ITGA1, ITGA2, ITGB3BP, ITGB8, ITPR2, IVNS1ABP, JADE1, JADE3, JMJD1C, JMY, JPH1, KANSL1L, KANSL2, KBTBD6, KBTBD7, KBTBD8, KCNE3, KCNH8, KCNJ3, KCNK17, KCTD6, KDM4C, KHDC4, KHDRBS3, KHK, KIAA1549, KIAA1586, KIAA1958, KICS2, KIDINS220, KIF11, KIF14, KIF15, KIF16B, KIF18A, KIF20A, KIF20B, KIF23, KIF2C, KIF3A, KIF4A, KIF9, KIRREL1, KIZ, KLF7, KLHL11, KLHL15, KLHL29, KLHL31, KLHL5, KLHL7, KNL1, KNOP1, KNTC1, KPNA2, KPNA5, KRR1, KRT23, KRT6B, L3MBTL1, LACC1, LACTB2, LAMA4, LAMB1, LAMC1, LAMP3, LAPTM4B, LARP1B, LARP4, LARP6, LBR, LCORL, LCP2, LDHB, LDLRAD3, LDLRAD4, LEF1, LEMD1, LGR5, LIN7A, LIN9, LINS1, LIPA, LIPG, LIPT1, LLPH, LMBR1, LMNB1, LNPK, LPAR6, LPCAT2, LPGAT1, LPL, LRATD1, LRATD2, LRCH1, LRIF1, LRP11, LRP8, LRPPRC, LRRC15, LRRC34, LRRC37A3, LRRC40, LRRC58, LRRC69, LRRC8B, LRRCC1, LSAMP, LSG1, LSM3, LSM5, LSM8, LTN1, LTV1, LUC7L3, LUM, LYAR, LYN, LYPD6, LYPLAL1, LYZ, LZTFL1, LZTS3, MACC1, MACROD2, MAD2L1, MAGOHB, MAK16, MALSU1, MAN1A2, MANEA, MAP3K1, MAP3K20, MAP3K8, MAP4K3, MAP4K4, MAP7D2, MASTL, MATCAP2, MBD4, MBLAC2, MBNL2, MBTD1, MBTPS2, MCC, MCEE, MCM10, MCM4, MCM6, MCOLN3, MCPH1, MCTS1, MCUB, MDM4, MDN1, MED1, MED14, MED23, MED30, MED31, MED4, MEGF6, MELK, MET, METAP2, METTL14, METTL15, METTL18, METTL3, METTL5, METTL6, MEX3A, MFAP3L, MFN1, MGA, MGST3, MIB1, MID1, MINAR1, MINDY2, MIOS, MIS18A, MIS18BP1, MITD1, MKI67, MKLN1, MLLT10, MLLT3, MMD, MME, MMP1, MMP12, MMP3, MMP7, MNAT1, MND1, MNDA, MNS1, MOB1B, MORC4, MORF4L2, MOSPD1, MPHOSPH10, MPHOSPH9, MPLKIP, MRE11, MRPL1, MRPL13, MRPL15, MRPL17, MRPL19, MRPL3, MRPL30, MRPL32, MRPL36, MRPL39, MRPL40, MRPL42, MRPL50, MRPL51, MRPS17, MRPS23, MRPS25, MRPS28, MRPS35, MRS2, MRTFB, MS4A6A, MS4A7, MSANTD2, MSANTD3, MSANTD4, MSH2, MSH6, MSI2, MSL3, MSX1, MTAP, MTDH, MTERF3, MTF2, MTFMT, MTFR1, MTFR2, MTHFD2, MTHFD2L, MTMR6, MTO1, MTR, MTREX, MTRF1, MTRR, MXRA5, MYB, MYBL1, MYC, MYCBP2, MYCN, MYEF2, MYNN, MYO5A, MYRIP, MYSM1, MZT1, N4BP2L1, N4BP2L2, NAA15, NAA16, NAA25, NABP1, NACA, NADK2, NAE1, NAF1, NAMPT, NANP, NAP1L1, NAPB, NARS2, NBDY, NBN, NBPF20, NCAPG, NCAPG2, NCKAP1, NDC1, NDC80, NDUFAF2, NDUFAF4, NDUFAF7, NDUFB3, NDUFB4, NEBL, NEDD1, NEDD4, NEIL3, NEK2, NEK3, NEK5, NEMF, NEMP1, NFE2L3, NFXL1, NFYB, NGLY1, NHLRC2, NHLRC3, NHS, NID1, NIFK, NIPSNAP2, NIT2, NKAP, NKAPD1, NKD2, NKRF, NKTR, NMD3, NME1, NME7, NMNAT3, NOAZFP, NOC3L, NOL11, NOL8, NOLC1, NOM1, NOP16, NOP58, NPHP1, NPM1, NR2C1, NR2F1, NRF1, NSD2, NSD3, NSL1, NSMAF, NSMCE2, NSMCE4A, NSUN7, NT5DC1, NTAQ1, NUDCD1, NUDCD2, NUDT21, NUF2, NUFIP1, NUFIP2, NUP107, NUP155, NUP160, NUP205, NUP35, NUP37, NUP58, NUP62CL, NUSAP1, NXT2, OARD1, OBI1, OCIAD1, ODF2L, ODR4, OFD1, OGFOD1, OGT, OIP5, OLA1, OLFML2B, OMA1, OR51E1, ORC3, ORC4, ORC5, ORC6, ORMDL1, OSBPL3, OSBPL8, OSGEPL1, OSGIN2, OTUD6B, OTUD7B, OXR1, P4HA1, PABIR2, PABPC1L, PACC1, PACRGL, PAICS, PAIP1, PAIP2, PAK1IP1, PALB2, PAN3, PANK2, PANX1, PAPOLG, PAPPA, PARP8, PARPBP, PATJ, PAXBP1, PBK, PBRM1, PCDH17, PCDH18, PCDHB14, PCID2, PCLAF, PCMTD1, PCMTD2, PCNA, PCNP, PCNX1, PCNX4, PDCD2, PDCD2L, PDCD5, PDE7A, PDGFC, PDGFRA, PDIK1L, PDK3, PDP1, PDPN, PDS5A, PDS5B, PDZD2, PDZD8, PEX13, PEX3, PFDN4, PGAP1, PGM2, PHACTR3, PHC3, PHF10, PHF14, PHF19, PHF20L1, PHF6, PHIP, PHKA1, PHKB, PHLDA1, PHTF2, PIBF1, PIGK, PIK3CA, PIN4, PIP4P2, PIPOX, PITX2, PIWIL1, PKD2, PLA2G7, PLA2R1, PLAAT3, PLAG1, PLAU, PLCB1, PLCB4, PLEKHA5, PLEKHA8, PLK4, PLS3, PM20D2, PMAIP1, PMEPA1, PMS1, PNISR, PNN, PNO1, PNPT1, POC1B, POC5, PODXL, POGLUT1, POLB, POLI, POLR1B, POLR1C, POLR1D, POLR1F, POLR1G, POLR2K, POLR3G, POMP, POSTN, POT1, PPA2, PPAT, PPFIBP1, PPIL1, PPIL3, PPIL4, PPIP5K2, PPM1A, PPM1H, PPP1R2, PPP1R3D, PPP2R2C, PPP2R5C, PPP4R2, PPP4R3B, PPWD1, PRC1, PRDM5, PRDX3, PRDX4, PREP, PREPL, PRIM1, PRKAA1, PRKD3, PRKDC, PRKRA, PRMT3, PRMT6, PRNP, PROCR, PROSER1, PROX1, PRP4K, PRPF38B, PRPF39, PRPF40A, PRPS1, PRPS2, PSAT1, PSIP1, PSMA3, PSMB7, PSMC2, PSMC6, PSMD10, PSME4, PSPC1, PSPH, PSRC1, PTAR1, PTBP2, PTBP3, PTCD2, PTCD3, PTCH1, PTGS2, PTK2, PTPMT1, PTPN13, PTPN22, PTPN4, PTPRC, PTPRG, PTPRK, PTPRO, PTRH2, PTTG1, PUM2, PUM3, PUS10, PUS7, PUS7L, PWP1, PXYLP1, PYROXD1, QKI, QPCT, QSER1, RAB11FIP2, RAB22A, RAB23, RAB28, RAB30, RAB3IP, RACGAP1, RAD18, RAD50, RAD51AP1, RAD51B, RAD54B, RAE1, RALGAPA2, RAN, RANBP17, RANBP2, RANBP6, RAP1GDS1, RAPGEF2, RAPGEF5, RASA2, RASAL2, RASSF10, RB1, RB1CC1, RBAK, RBBP4, RBBP6, RBIS, RBL1, RBM12, RBM12B, RBM15, RBM25, RBM26, RBM39, RBM41, RBMS1, RBMXL1, RBPJ, RC3H2, RCBTB1, RCL1, RCN1, RCN2, RCOR3, RECQL, REG1A, REG3A, REL, REPS2, REV1, REV3L, RFC3, RFC4, RFC5, RFX3, RFX7, RFXAP, RGCC, RGS1, RGS5, RHBDF2, RHOBTB1, RHOQ, RHOT1, RICTOR, RIF1, RILPL1, RINT1, RIOK1, RIOX2, RIPK2, RIT1, RLIG1, RLIM, RLN2, RNASEH2B, RNF170, RNF183, RNF217, RNF43, RNGTT, RNMT, RO60, ROBO1, RORA, RPA3, RPAIN, RPAP3, RPE, RPF2, RPGR, RPGRIP1L, RPL22L1, RPL26L1, RPL31, RPL37A, RPP40, RPS15A, RPS19, RPS21, RPS24, RPS7, RPUSD4, RRM1, RRM2, RRM2B, RRN3, RRP15, RSF1, RSKR, RSL24D1, RSRC1, RUBCNL, RUFY3, RUNX2, RUVBL1, RWDD3, RXYLT1, S100A6, S100A8, S100A9, S100P, SACK1D, SACS, SALL4, SAMD5, SAMHD1, SAMTOR, SAP30, SARNP, SASS6, SAXO6, SBF2, SBNO1, SCAF4, SCAI, SCCPDH, SCD, SCML1, SCOC, SDCCAG8, SDHAF3, SDHAF4, SEC63, SELENOT, SEMA3A, SEMA4D, SENP6, SENP7, SEPTIN7, SERBP1, SERPINB9, SERPINI1, SESN3, SESTD1, SETDB2, SF3B1, SF3B6, SFPQ, SFTA2, SFXN1, SFXN4, SGIP1, SGMS1, SGO2, SGTB, SH3BP2, SH3BP4, SHANK2, SHISA2, SHLD2, SHPRH, SHQ1, SIM2, SINHCAF, SIX4, SKA2, SKAP1, SKIC3, SKP2, SLC11A2, SLC12A2, SLC13A3, SLC16A10, SLC16A4, SLC16A6, SLC19A2, SLC19A3, SLC1A4, SLC22A15, SLC22A3, SLC25A15, SLC25A27, SLC25A32, SLC25A36, SLC25A40, SLC28A3, SLC2A8, SLC30A5, SLC30A7, SLC33A1, SLC35D3, SLC35F5, SLC38A6, SLC39A10, SLC39A6, SLC4A7, SLC5A3, SLC6A20, SLC6A6, SLC71A1, SLC7A11, SLC8A1, SLC9A7, SLC9B2, SLCO1B3, SLCO5A1, SLF1, SLF2, SLFN5, SLIRP, SMAD5, SMARCA1, SMARCA5, SMARCAD1, SMARCC1, SMC1A, SMC2, SMC4, SMC6, SMIM11, SMIM13, SMIM30, SMKR1, SMYD2, SNAPC1, SNRNP48, SNRPA1, SNRPD1, SNRPD2, SNRPD3, SNRPE, SNRPF, SNTB1, SNX10, SNX14, SNX16, SNX5, SORD, SOS1, SOX4, SOX6, SOX9, SP100, SP3, SPARC, SPATA13, SPATA17, SPATA7, SPC25, SPDL1, SPEF2, SPICE1, SPIN3, SPIN4, SPINK1, SPRED1, SPRTN, SPTBN1, SQLE, SRD5A1, SREK1, SREK1IP1, SRFBP1, SRP72, SRPK1, SRPK2, SRPRB, SRPX2, SRSF1, SRSF10, SRSF11, SRSF3, SRSF6, SRSF7, SS18L1, SS18L2, SSB, SSBP1, SSR3, SSX2IP, ST6GAL1, STAG2, STAMBPL1, STAT1, STAU2, STC2, STIL, STK26, STK3, STK31, STK38L, STK4, STMN1, STOX1, STRAP, STRBP, STRIP2, STRN, STX17, STXBP6, SUB1, SUCO, SUGT1, SULF1, SULT1C2, SUMO1, SUPT20H, SUPT3H, SUV39H2, SUZ12, SVIP, SYBU, SYK, SYNCRIP, SYPL1, TACSTD2, TADA1, TAF15, TAF1A, TAF1B, TAF1D, TAF2, TAF5, TAF9B, TANK, TAOK1, TARBP1, TARDBP, TAS2R14, TASOR2, TASP1, TATDN1, TAX1BP1, TBC1D15, TBC1D19, TBC1D30, TBC1D31, TBC1D32, TBC1D4, TBC1D8B, TBCEL, TBXAS1, TCEA1, TCEAL1, TCERG1, TCF4, TCFL5, TCN1, TDG, TDO2, TDRD3, TDRD6, TDRKH, TEFM, TENT2, TENT4B, TEX10, TEX30, TEX9, TFAM, TFB2M, TFDP1, TFPI, TFRC, TGDS, TGFB2, TGFBI, TGFBR1, TGFBR3, TGIF2, TGS1, THAP12, THAP2, THAP5, THAP6, THAP9, THBS2, THNSL1, THOC2, THUMPD1, THUMPD2, TIA1, TIFA, TIGD1, TIGD2, TIMM10, TIMM17A, TIMM8A, TIMP3, TIPIN, TM2D2, TMA16, TMCC1, TMEM123, TMEM126A, TMEM126B, TMEM14A, TMEM150C, TMEM154, TMEM161B, TMEM167A, TMEM170B, TMEM182, TMEM231, TMEM237, TMEM243, TMEM267, TMEM41A, TMEM67, TMEM68, TMEM71, TMEM97, TMF1, TMPO, TMPRSS3, TMTC3, TMTC4, TMX3, TNFAIP6, TNFRSF11B, TNFSF11, TNFSF15, TNKS2, TNNI3K, TNPO1, TNPO3, TNS4, TOMM20, TOMM5, TOMM70, TOP2A, TOP2B, TOP6BL, TOPBP1, TPMT, TPP2, TPR, TPRKB, TPX2, TRAF5, TRAM1, TRAPPC13, TRERF1, TRIAP1, TRIB3, TRIM13, TRIM2, TRIM23, TRIM24, TRIM4, TRIM5, TRIM59, TRIM65, TRIP11, TRIP12, TRIP13, TRMT10A, TRMT10C, TRMT11, TRMT13, TRMT5, TRMT6, TRMT61B, TRNT1, TRPM7, TRUB1, TSC22D1, TSEN15, TSGA10, TSLIG2, TSPAN12, TSPAN5, TTC14, TTC17, TTC27, TTC39C, TTC5, TTF2, TTI1, TTK, TTLL5, TUBE1, TUBGCP3, TUG1, TXLNG, TXN, TXNDC9, TYW3, U2SURP, UBA2, UBA3, UBA5, UBA6, UBE2C, UBE2D1, UBE2T, UBE2V2, UBE2W, UBE3D, UBQLN2, UBR5, UBXN4, UCHL3, UCHL5, UFM1, UGGT2, UHRF1, UMAD1, UMPS, UNC5CL, UNC93A, UNG, UNKL, UPF3A, UPF3B, UQCC1, UQCC6, UQCRB, URB1, URI1, USP1, USP24, USP25, USP28, USP31, USP37, USP46, USP48, USP6NL, USPL1, UTP14A, UTP15, UTP18, UTP25, UTP4, UTP6, UTS2, VASH2, VCAN, VCPKMT, VIRMA, VMP1, VPS13A, VPS13C, VPS35, VPS50, VRK1, VSNL1, VWA8, WASHC4, WBP4, WDHD1, WDR11, WDR12, WDR19, WDR27, WDR3, WDR35, WDR36, WDR43, WDR53, WDR5B, WDR72, WDR76, WEE1, WIF1, WNT2, WNT5A, WRN, WT1, WWP1, XKRX, XPNPEP3, XPO1, XPO4, XPOT, XRCC4, XRCC5, YAE1, YAF2, YAP1, YARS2, YEATS4, YME1L1, YOD1, YTHDC1, ZBED11, ZBED8, ZBTB1, ZBTB11, ZBTB21, ZBTB26, ZBTB33, ZBTB41, ZBTB44, ZC2HC1A, ZC3H12B, ZC3H13, ZC3H15, ZC3H6, ZC3HAV1L, ZCCHC7, ZCCHC8, ZCRB1, ZDHHC17, ZDHHC21, ZFAND1, ZFC3H1, ZFHX3, ZFP1, ZFP30, ZFP62, ZFP69B, ZFTA, ZFX, ZFYVE16, ZGRF1, ZIC2, ZKSCAN8, ZMYM1, ZMYM2, ZMYM4, ZMYM5, ZNF10, ZNF107, ZNF112, ZNF117, ZNF12, ZNF121, ZNF146, ZNF148, ZNF17, ZNF180, ZNF184, ZNF19, ZNF200, ZNF207, ZNF215, ZNF22, ZNF23, ZNF236, ZNF239, ZNF25, ZNF26, ZNF267, ZNF268, ZNF273, ZNF275, ZNF277, ZNF280B, ZNF280C, ZNF281, ZNF283, ZNF292, ZNF30, ZNF302, ZNF311, ZNF318, ZNF322, ZNF367, ZNF420, ZNF431, ZNF44, ZNF443, ZNF449, ZNF451, ZNF485, ZNF493, ZNF518A, ZNF519, ZNF529, ZNF532, ZNF550, ZNF559, ZNF565, ZNF567, ZNF571, ZNF572, ZNF573, ZNF597, ZNF600, ZNF614, ZNF623, ZNF627, ZNF639, ZNF644, ZNF654, ZNF670, ZNF678, ZNF680, ZNF697, ZNF700, ZNF708, ZNF709, ZNF711, ZNF736, ZNF738, ZNF780A, ZNF780B, ZNF782, ZNF792, ZNF805, ZNF81, ZNF83, ZNF84, ZNF850, ZNF92, ZNHIT3, ZNHIT6, ZNRF3, ZRANB2, ZUP1, ZWILCH, ZWINT, ZXDA, ZXDB, ZXDC, ZZZ3
